Paper: PMC3699062
Gene lists read by software from the paper's tables and supplementary files (Rummagene). Names were converted to human gene symbols, whatever the organism studied; row order is not kept.

Column: grsb-7-2013-103.pdf-2-Gene
Genes (7): ACOX1 PPARD PPARA PLIN2 FGF21 FABP1 CPT1A
